Paper: PMC8343164 (part 6 of 6)
Gene lists read by software from the paper's tables and supplementary files (Rummagene). Names were converted to human gene symbols, whatever the organism studied; row order is not kept.

Column: mmc3.xlsx-DA_peaks-gene; mmc3.xlsx-Enhancers-closestGene
Caption: Multimedia component 3
Genes (1717): A4GALT AATF ABCA1 ABCA12 ABCC3 ABCC4 ABCG1 ABHD11 ABHD17C ABI3BP ABLIM3 ABT1 ABTB2 ACADVL ACKR3 ACKR4 ACOT11 ACSBG2 ACTG1 ACTN1 ACTN4 ACVR1B ADAD2 ADAM28 ADAM8 ADAMTS1 ADAMTS17 ADARB2 ADCY9 ADGRA1 ADGRB1 ADGRB3 ADGRF1 ADGRL1 ADH7 ADI1 ADIPOR2 ADIRF ADORA2B ADRA1A ADRA2C ADRB1 ADTRP AEBP2 AFAP1 AFF1 AFF3 AGPAT2 AHCY AHCYL2 AHDC1 AHR AIM2 AKAP1 AKAP12 AKAP13 AKAP6 AKT3 ALDH1A2 ALDH1A3 ALDH2 ALDH8A1 ALG3 ALK ALPG AMFR AMOTL2 ANKEF1 ANKH ANKHD1 ANKRD35 ANKRD40 ANKRD62 ANKRD9 ANO2 ANXA11 AOAH AOPEP AP1S3 AP2S1 APBB1 APCDD1 APH1B APLP1 APOBEC3A APOC1 AQP3 ARC ARF1 ARF6 ARHGAP20 ARHGAP22 ARHGAP24 ARHGAP28 ARHGAP33 ARHGAP40 ARHGAP5 ARHGEF10L ARHGEF2 ARHGEF26 ARHGEF37 ARID1B ARID3A ARID5B ARK2C ARL4A ARL4C ARMC12 ARMC5 ARRDC2 ARRDC4 ARSI ART5 ARTN ASCL2 ASPN ASPRV1 ATF7IP2 ATG4D ATG7 ATP10B ATP1A1 ATP1B2 ATP1B3 ATP2A2 ATP2B1 ATP2B4 ATP5F1D ATRNL1 ATXN1 AUTS2 AVEN AVPI1 AXIN1 AXIN2 AXL AZIN1 B3GNT3 B3GNT9 B4GALNT4 BAALC BACH2 BAG3 BAHCC1 BANP BAP1 BARD1 BASP1 BAX BBC3 BCAS4 BCKDHA BCL11A BCL11B BCL2 BCL3 BCL6 BCL7A BCOR BCR BEND5 BFAR BFSP2 BICD2 BIK BIRC3 BLMH BMAL1 BMF BMP2 BMP4 BNC1 BNIP3 BOC BOD1L1 BOK BORCS5 BPGM BSN C10orf105 C11orf68 C14orf132 C14orf180 C16orf95 C17orf100 C17orf107 C1D C1GALT1 C1QL1 C1orf94 C6orf132 C8orf58 CA12 CABLES1 CABP1 CACNA1G CACNA2D1 CACNA2D2 CALD1 CALHM6 CALM1 CAMK1D CAMK1G CAMK2B CAMK2N1 CAMK2N2 CAMKK2 CAMSAP1 CAMTA1 CAPN15 CAPN5 CAPZB CASP14 CASQ2 CAST CASZ1 CAV1 CAV2 CAVIN1 CBLC CBX6 CCBE1 CCDC184 CCDC187 CCDC192 CCDC60 CCDC88A CCDC9 CCL2 CCN5 CCNB1IP1 CCND2 CCND3 CCNL1 CCSER1 CCT8L2 CD180 CD2 CD300LD CD320 CD37 CD40 CD47 CD55 CD83 CD9 CD93 CD99 CDC123 CDC25A CDC25B CDCA2 CDCA7 CDCP1 CDH13 CDH2 CDH3 CDH5 CDK18 CDKN2A CDKN2B CDT1 CELF2 CELSR1 CENPM CEP164 CEP19 CERS4 CFAP144 CFAP161 CFAP251 CFAP74 CFAP90 CFD CFDP1 CFL2 CGB7 CGNL1 CH25H CHCHD6 CHD6 CHD9 CHMP4B CHMP6 CHRM1 CHRNA7 CHST12 CHSY1 CIAO3 CIMIP1 CIMIP6 CKB CLDN1 CLDN14 CLDN19 CLDN23 CLDN4 CLEC2A CLINT1 CLN5 CLN8 CLSTN1 CLSTN3 CLXN CMIP CNGB1 CNTLN CNTRL COG7 COL11A2 COL12A1 COL14A1 COL16A1 COL17A1 COL18A1 COL1A1 COL23A1 COL25A1 COL28A1 COL2A1 COL4A1 COL5A1 COL6A3 COL7A1 COL8A2 COL9A2 COPRS CORO1B CORO1C CORO2A COTL1 COX6B2 COX7A1 CPA2 CPAMD8 CPN2 CRABP2 CRB3 CREB3L1 CREB5 CRIP2 CRLF2 CRLF3 CRTAM CRYBB3 CRYL1 CSMD1 CSPG4 CST6 CSTB CTDP1 CTDSP2 CTNNA1 CTNNAL1 CTXN3 CUX1 CX3CL1 CXADR CXCL14 CXCL3 CYB5B CYB5R2 CYBC1 CYFIP1 CYGB CYP24A1 CYP27A1 CYP2D6 CYP2S1 CYP3A7-CYP3A51P CYP4F2 DAB1 DAB2IP DACT1 DACT2 DAPK2 DAPL1 DBI DBNDD1 DCAF5 DCLK1 DCPS DCTD DDAH1 DDI1 DDR1 DDR2 DDX24 DDX47 DEDD2 DENND1C DEPDC7 DERL1 DGKD DHH DHRS7B DHX58 DIAPH1 DIO2 DKK3 DLC1 DLD DLG5 DLK2 DLL1 DLX2 DLX4 DLX6 DMC1 DNAH2 DNAJB1 DNAJB6 DNAJC4 DNAJC5B DNM3 DNMT1 DNMT3A DNMT3B DOCK1 DOCK10 DOCK9 DPP10 DPYSL2 DPYSL3 DSC3 DSG3 DSP DST DSTYK DTNB DUSP1 DUSP10 DUSP14 DUSP2 DUSP5 DUSP6 DVL1 DYNC1H1 DYNC2I2 DYRK2 E2F2 E2F7 EBF2 EBF4 ECE1 ECHDC3 ECI2 EDAR EDARADD EDN2 EEA1 EEPD1 EFCAB6 EFCAB7 EFNB3 EGFL7 EGFR EGR1 EGR3 EHD1 EHD2 EHD3 EHF EIF2B2 EIF5A2 EIPR1 ELF3 ELFN1 ELN EMP3 EMX2 ENAH ENDOV ENKUR ENO1 ENOX1 ENTPD7 EPAS1 EPB41L1 EPB41L2 EPHB3 EPHB4 EPHB6 ERAP1 ERC1 ERCC1 ERCC4 ERGIC1 ERICH5 ERLN ESR2 ESYT3 ETAA1 ETF1 ETS2 ETV3 ETV5 EVC EVL EXOSC7 EXT1 EYA2 EZR F2R F3 FA2H FAM107A FAM110B FAM131A FAM167A FAM177B FAM178B FAM209B FAM222A FAM241B FAM53B FAM78B FANCC FANCE FASLG FAT2 FBLN1 FBLN2 FBXL19 FBXW7 FCN1 FER1L5 FERMT2 FGD2 FGFBP1 FGFBP2 FGFR1 FGFR2 FGFR4 FHAD1 FHDC1 FHL2 FHOD3 FKBP11 FLNA FLOT2 FLRT2 FMNL2 FOS FOXC2 FOXE1 FOXJ2 FOXL1 FOXN1 FOXN3 FOXO3 FOXO6 FOXP1 FPGS FRMD3 FRMD4A FRMD4B FSCN1 FSHR FST FSTL3 FUT6 FUT8 FXYD5 FXYD7 FZD10 FZD2 G6PC3 GABBR1 GABRG3 GADD45A GADD45G GALNT2 GALNT9 GAPVD1 GARIN4 GAS1 GAS7 GASK1B GFPT2 GGACT GGT1 GHR GINS2 GIPR GJB4 GJB5 GLB1L2 GLB1L3 GLI1 GLI2 GLI3 GLIS1 GNA13 GNAO1 GNG7 GNG8 GOLGA2 GPATCH2L GPATCH4 GPC1 GPC3 GPCPD1 GPIHBP1 GPNMB GPR153 GPR37L1 GPR45 GPR68 GPRC5B GPX2 GRAMD2A GRAMD2B GRAMD4 GRB2 GREP1 GRIK4 GRIK5 GRINA GRK2 GRM4 GSDME GSE1 GSN GSR GTF3C1 GUCA2A H1-3 H2BC13 H3C6 H4C5 H4C8 HAAO HABP2 HADHB HAPSTR1 HAS3 HASPIN HDAC4 HDAC5 HEMK2 HEXIM1 HHAT HIC1 HINT3 HIP1 HIPK4 HIVEP3 HLA-F HM13 HMCN1 HMG20B HMGA2 HMGN2 HMGXB4 HNF4G HNMT HOMER2 HOPX HPCAL1 HRC HRH1 HRNR HS3ST6 HSBP1 HSD3B7 HSPA9 HSPG2 HSPH1 HTRA1 HUNK IBTK ICAM5 ID1 ID2 ID3 ID4 IER3 IER5L IFFO2 IFI16 IFI27L2 IFI6 IFIT2 IFNK IGF1R IGF2BP3 IGF2R IGFBP2 IGFBP4 IGFBP5 IGLL1 IGSF9 IKBKB IKZF3 IKZF4 IL15RA IL1R2 IL1RAP IL20RA IL20RB IL24 IL4I1 IMPA2 INHBB INPP4B IPCEF1 IQCJ-SCHIP1 IQSEC1 IRAK2 IRF2 IRF2BP2 IRF2BPL IRF5 IRS1 IRX1 IRX3 IRX4 ISYNA1 ITGA2 ITGA3 ITGAL ITGB1 ITGB1BP1 ITGB4 ITGB6 ITIH5 ITLN2 ITPK1 ITPKB ITPRIPL2 ITSN1 IVNS1ABP JAG1 JAG2 JAK2 JAM3 JARID2 JDP2 KANK1 KAZN KCNA5 KCND3 KCNH3 KCNH8 KCNIP3 KCNJ2 KCNJ5 KCNJ6 KCNN1 KCNQ4 KCNQ5 KCNU1 KCP KCTD1 KCTD15 KCTD3 KCTD4 KDM3A KDM4B KDM7A KIAA0040 KIAA0232 KIAA0319L KIAA1217 KIAA1671 KIF13B KIF14 KIF17 KIF3C KIF5B KIFC3 KIRREL1 KLF10 KLF13 KLF2 KLF4 KLF6 KLF7 KLHDC7B KLHDC8A KLHL36 KLHL38 KLHL8 KLK10 KLK5 KRAS KREMEN1 KREMEN2 KRR1 KRT13 KRT14 KRT15 KRT17 KRT20 KRT32 KRT33A KRT37 KRT5 KRT8 KRT80 KYNU L3MBTL4 LAGE3 LAMA1 LAMA3 LAMC2 LARGE2 LAX1 LDLRAD1 LEF1 LEMD1 LGALS7B LGALS8 LGR4 LGR6 LIF LIFR LIMA1 LIMK1 LINS1 LIPE LIPG LIPT2 LITAF LIX1L LMNTD1 LMTK2 LMTK3 LMX1B LNX1 LNX2 LPAR3 LPAR6 LPIN2 LRCH1 LRFN1 LRFN2 LRGUK LRIG3 LRMDA LRP5 LRRC37A3 LRRC74A LRRC8D LRRN4CL LSAMP LSM3 LSM8 LTBP2 LUZP1 LY6E LY6G6D LYLDT1 LYN LYPD3 LYPD6B LZTS3 MAGED2 MAGI2 MAL MAMDC2 MAP1LC3B2 MAP2K7 MAP3K7CL MAP4K4 MAP7 MAP7D1 MAPRE1 MAPRE2 MARVELD1 MAT1A MAT2A MATK MBIP MBNL1 MCC MCFD2 MDH2 MECOM MED10 MED13L MED6 MEF2A MEF2D MEGF6 MEIS1 MEIS2 MEIS3 MERTK METAP2 METRNL MEX3B MFAP2 MFSD2A MGA MGAT1 MGLL MGST2 MICAL2 MICAL3 MICB MIER3 MINDY2 MINK1 MKLN1 MLIP MLLT1 MLLT3 MLXIP MMAB MMP10 MMP27 MMP9 MORC2 MORN3 MPEG1 MPP2 MPPED1 MPRIP MPZ MPZL1 MROH6 MRTFA MRTFB MSGN1 MSI1 MSI2 MST1R MT1X MTCL1 MTERF1 MTMR11 MTNR1A MTURN MUC20 MUC22 MVK MXRA7 MYC MYEOV MYH3 MYH7 MYH9 MYL12B MYL7 MYLK MYLK4 MYO1B MYO1E MYO5B MYRIP N4BP1 NAA20 NAA25 NAB2 NACAD NAPA NAPG NARS2 NAV2 NBEA NBPF1 NCOA7 NCOR2 NCS1 NDE1 NDFIP2 NDNF NDUFAF5 NDUFV2 NEBL NECTIN1 NECTIN4 NEDD9 NET1 NEURL1 NEURL4 NF1 NFAM1 NFATC1 NFE2L1 NFIC NFIX NGFR NHP2 NIBAN1 NIBAN3 NIPA1 NIPAL2 NKD2 NKIRAS1 NKX6-1 NME4 NNMT NOL11 NOP53 NOS1 NOTCH1 NOX5 NPAS4 NPIPB11 NPPC NPR2 NPTN NPTXR NR2F2 NRG2 NRM NRP2 NRROS NRSN2 NRXN2 NSUN7 NT5DC4 NTF3 NTMT1 NTN1 NTN3 NUAK1 NUAK2 NUDT14 NUMBL NUPR1 NXNL2 NXPH3 NYAP1 OLFM2 OPA3 OR1M1 OR5AK2 OSMR P2RX7 P3H2 P3H3 P4HA2 PABPN1L PADI4 PAK1 PAK4 PAK6 PALD1 PALLD PALMD PAPLN PAPPA PARD3 PARVB PAX8 PBK PBX1 PCBP3 PCDH1 PCDH17 PCDH8 PCDH9 PCED1B PCNX2 PCP4L1 PCSK1 PDCD4 PDE3A PDE4B PDLIM1 PDLIM4 PDLIM5 PDPN PDXK PDZD2 PDZK1IP1 PDZRN4 PEX14 PFKFB3 PGBD5 PGM2L1 PHACTR1 PHACTR2 PHF21B PHLDA1 PHLDB1 PHLDB2 PHYHD1 PICK1 PID1 PIDD1 PIEZO1 PIGG PIK3R1 PIK3R3 PITPNA PITPNB PITPNM3 PITX1 PIWIL3 PJA1 PKIA PKIG PKNOX2 PKP1 PKP2 PLA2G4B PLA2R1 PLAC8L1 PLAC9 PLB1 PLCH2 PLD6 PLEKHA1 PLEKHG1 PLEKHG5 PLEKHG7 PLEKHO1 PLEKHS1 PLET1 PLIN2 PLK2 PLLP PLTP PLXNA2 PLXNB1 PLXNC1 PMAIP1 PMEPA1 PNPLA6 PODNL1 POGZ POMGNT2 POU2AF1 POU2F3 POU3F1 POU5F1 POU5F1B PPARGC1A PPARGC1B PPFIA3 PPFIBP2 PPM1E PPP1CB PPP1R12B PPP1R13B PPP1R1B PPP1R36 PPP1R3C PPP2R2C PPP2R5A PPP2R5C PPP4R4 PPTC7 PRAM1 PRDM11 PRDM15 PRDM2 PRDX3 PRDX6 PREP PRICKLE2 PRKACB PRKAG2 PRKCE PRKCH PRLHR PRLR PRNP PROCR PROM2 PROX1 PRR36 PRRG4 PRRT1 PRRX2 PSAPL1 PSG1 PSG2 PSMD8 PTCH1 PTGFRN PTH1R PTHLH PTK2 PTMA PTPN1 PTPN3 PTPRE PTPRF PTPRG PTPRS PTPRZ1 PTTG2 PUM2 PXDC1 PXDN PYCR1 PYGB PYGO1 QSOX2 R3HDM4 RAB11A RAB11FIP1 RAB11FIP3 RAB11FIP4 RAB30 RAB31 RAB3D RAB6C RAB7B RABGAP1L RAD18 RAD51AP2 RAI1 RALGPS1 RAP1GAP RAPGEF1 RARA RASAL1 RASD2 RASGRF1 RASSF10 RBBP8 RBFOX1 RBM20 RBM47 RBM4B RBMS1 RBP1 RBPJ RCAN1 RCC2 RD3 RDH10 RDH13 REEP4 RER1 RERE RETREG1 RETREG3 RFC2 RFC3 RFPL4B RFX2 RGL1 RGMA RGPD5 RGS14 RGS20 RHBDD2 RHCG RHEX RHOB RHOBTB2 RHOD RHOU RIMKLB RIPOR3 RMDN2 RNF112 RNF144B RNF150 RNF217 RNF223 RNF26 ROR2 RORA RPL31 RPL37A RPL38 RPS27A RPTN RRAGD RRP1 RTN4RL1 RTN4RL2 RTP5 RUFY3 RUNX1 RUNX2 RXRA S100A10 S100A11 S100A2 S100A6 S100A7 S100A9 SACK1A SACK1C SACK1E SACK1F SACM1L SAMD1 SAMD9 SAP30BP SART1 SAV1 SBK1 SBNO2 SCAF4 SCAF8 SCARB1 SCCPDH SCEL SCN3B SCN4B SDC2 SDC3 SDK2 SDR42E1 SEC61A1 SELENOW SEMA3F SEMA5B SEMA6C SEMA6D SENP8 SERP2 SERPINE2 SERPINF1 SERPINF2 SERTAD4 SESN3 SF3A3 SFN SGCA SGCD SGK1 SGMS1 SH2D6 SH3PXD2A SH3RF1 SH3RF2 SH3RF3 SH3TC1 SHC2 SHF SHISA2 SHROOM3 SIAH1 SIGLEC15 SINHCAF SIPA1L1 SIPA1L2 SIRAL2 SIRT7 SLAIN1 SLAMF9 SLC12A4 SLC12A8 SLC16A10 SLC1A3 SLC1A4 SLC20A1 SLC20A2 SLC22A23 SLC22A31 SLC22A4 SLC25A10 SLC25A29 SLC25A48 SLC25A51 SLC27A3 SLC29A1 SLC29A2 SLC2A1 SLC2A12 SLC2A3 SLC35B3 SLC35E2B SLC38A4 SLC39A13 SLC40A1 SLC43A3 SLC47A1 SLC47A2 SLC4A11 SLC4A1AP SLC4A3 SLC4A4 SLC4A9 SLC51A SLC5A1 SLC6A15 SLC6A6 SLC7A14 SLC7A6 SLC7A6OS SLC7A8 SLC8A2 SLCO2A1 SLCO3A1 SLCO4A1 SLFNL1 SLN SMAD3 SMAD6 SMAD7 SMIM2 SMIM20 SMIM3 SMO SMOX SMPD3 SMTN SNAI2 SNAP25 SNCA SNRPE SNX19 SNX32 SOBP SOCS3 SOCS6 SORL1 SOX5 SOX6 SOX7 SP3 SPAG6 SPARC SPATA12 SPATA13 SPATA24 SPATA31F1 SPATS2 SPEF1 SPEF2 SPEG SPMAP2L SPMIP3 SPMIP8 SPOCK1 SPP2 SPRED1 SPRED2 SPRR1B SPRR2F SPRTN SPRY3 SPRY4 SPRYD3 SPTAN1 SPTB SPTBN1 SRGAP1 SRMS SRP9 SRSF7 SSH3 ST14 ST3GAL1 ST3GAL4 ST6GAL2 ST8SIA1 STARD13 STEAP2 STIMATE-MUSTN1 STING1 STK16 STK38L STMN1 STMN3 STMND1 STOM STOML1 STOX2 STRA6 STX2 STXBP1 STXBP6 SUCO SUSD1 SUSD4 SVIL SWAP70 SYCE2 SYDE1 SYK SYN3 SYNE2 SYNGR2 SYT5 SYT8 TACC1 TACC2 TACSTD2 TAF1B TAGAP TAGLN2 TAMALIN TANC2 TANGO6 TARBP1 TARS2 TBC1D2 TBC1D4 TBCD TBCEL TC2N TCF4 TCF7L2 TCFL5 TCP11L1 TDRD3 TEAD1 TEK TENM2 TENM3 TENT4A TENT5C TESMIN TET3 TEX13C TEX2 TFAP2C TGFBI TGFBR2 TGFBR3 TGM1 TGM2 TGM3 TGM5 THADA THBS1 THRA THRB TIAM1 TIFAB TINCR TIPIN TJAP1 TJP2 TLCD5 TLE2 TLE3 TLE4 TLE5 TLE6 TLK1 TLR10 TM4SF1 TMBIM6 TMCC2 TMCC3 TMEM108 TMEM121 TMEM127 TMEM132E TMEM139 TMEM144 TMEM18 TMEM184A TMEM222 TMEM259 TMEM263 TMEM45B TMEM52 TMIGD1 TMPRSS2 TMUB1 TMX1 TNFAIP3 TNFAIP8 TNFRSF18 TNFRSF19 TNFSF18 TNFSF4 TNIP1 TNNT2 TNR TNS1 TNS3 TNS4 TOLLIP TOM1 TOM1L2 TOMM7 TOR1AIP2 TP53AIP1 TP63 TP73 TPD52 TPRG1 TRAF1 TRAK1 TRIM2 TRIM27 TRIM28 TRIM29 TRIM3 TRIM45 TRMU TRNP1 TRPS1 TRPV4 TSC22D3 TSHR TSHZ3 TSLP TSNARE1 TSPAN5 TSSK2 TTC22 TTC39C TTC7B TTC8 TTLL5 TTPAL TUBA1C TUT7 TXN2 UBAC2 UBALD2 UBE2E1 UBE2E2 UBE2H UBE2S UBE2U UBIAD1 UBR4 UBXN10 UMODL1 UMPS UNC13B UNC5CL UNC5D UNC93A UPK1B USP12 USP18 USP2 USP20 USP31 USP4 USP40 USP44 USP9X UST VANGL2 VAPA VASH2 VASP VAV3 VCL VGLL4 VILL VIPR1 VPS13D VPS8 VSIG2 VSIR VSNL1 VSTM4 VWA2 VWA3A VWCE VWF WASF2 WBP2 WDR11 WDR59 WFDC5 WFS1 WIPI1 WNK3 WNT10A WNT3A WNT5B WNT6 WNT7B WTIP WWC1 WWP2 WWTR1 XAB2 XDH XG XIRP1 XPA XTBD1 XYLT1 XYLT2 YPEL3 YPEL4 ZAR1L ZBED1 ZBTB38 ZBTB7B ZBTB7C ZC3H12A ZC3H4 ZC3HAV1L ZCCHC4 ZFAND3 ZFAND6 ZFHX3 ZFP36L1 ZFP36L2 ZFYVE28 ZNF133 ZNF217 ZNF219 ZNF273 ZNF311 ZNF362 ZNF366 ZNF383 ZNF384 ZNF385C ZNF423 ZNF428 ZNF503 ZNF521 ZNF648 ZNF688 ZNF703 ZNF704 ZNF778 ZNF784 ZP3 ZSWIM6

Column: mmc3.xlsx-Enriched_motifs-motif_name
Caption: Multimedia component 3
Genes (400): ALX3 ASCL1 ATF4 ATF7 BACH2 BARHL2 BARX1 BATF3 BCL6B BHLHE22 BHLHE23 BHLHE40 BHLHE41 BSX CDX1 CDX2 CEBPA CEBPB CEBPD CEBPE CEBPG CENPB CLOCK CREB1 CREB3 CREB3L1 CTCF CTCFL CUX1 CUX2 DBP DLX6 DMRT3 DUX4 DUXA E2F1 E2F2 E2F3 E2F4 E2F6 E2F7 E2F8 EBF1 EGR1 EGR2 EGR3 EGR4 EHF ELF1 ELF3 ELF4 ELF5 ELK1 ELK3 ELK4 EMX1 EMX2 EN1 EN2 EOMES ERF ERG ESR1 ESR2 ESRRB ESX1 ETS1 ETV1 ETV2 ETV3 ETV4 ETV5 ETV6 EVX1 EVX2 FEV FIGLA FLI1 FOS FOSL1 FOSL2 FOXA1 FOXB1 FOXC1 FOXC2 FOXD1 FOXD2 FOXF2 FOXG1 FOXH1 FOXI1 FOXK1 FOXK2 FOXL1 FOXO3 FOXO4 FOXO6 FOXP1 FOXP2 FOXP3 GATA2 GATA3 GATA5 GATA6 GBX1 GBX2 GCM1 GCM2 GLI2 GLIS1 GLIS2 GLIS3 GMEB2 GRHL1 GRHL2 GSC GSC2 GSX1 GSX2 HES5 HES7 HESX1 HEY1 HEY2 HIC2 HIF1A HINFP HLF HMBOX1 HNF1A HNF1B HNF4G HOXA10 HOXA13 HOXA2 HOXA5 HOXB13 HOXB2 HOXB3 HOXC10 HOXC11 HOXC12 HOXC13 HOXD11 HOXD12 HOXD13 HSF1 HSF2 HSF4 ID4 INSM1 IRF1 IRF2 IRF3 IRF4 IRF5 IRF7 IRF8 IRF9 ISL2 ISX JDP2 JUN JUNB JUND KLF13 KLF14 KLF16 KLF4 KLF5 KLF9 LBX1 LBX2 LEF1 LHX2 LHX6 LHX9 LMX1A LMX1B MAFF MAFG MAFK MAX MEF2A MEF2B MEF2C MEF2D MEIS1 MEIS2 MEIS3 MEOX1 MEOX2 MGA MITF MIXL1 MLX MLXIPL MNT MNX1 MSC MSX1 MSX2 MTF1 MXI1 MYB MYBL1 MYBL2 MYC MYCN MYF6 MZF1 NEUROD1 NEUROD2 NEUROG2 NFATC2 NFATC3 NFE2 NFIA NFIC NFIL3 NFIX NFKB1 NFKB2 NFYA NFYB NHLH1 NKX2-3 NKX2-8 NKX3-2 NKX6-1 NKX6-2 NOTO NR1H4 NR2C2 NR2F1 NR2F2 NR3C1 NR3C2 NR4A1 NR4A2 NRF1 NRL OLIG1 OLIG2 OLIG3 ONECUT1 ONECUT2 ONECUT3 OTX1 OTX2 PAX1 PAX3 PAX4 PAX5 PAX7 PAX9 PBX1 PBX2 PBX3 PDX1 PHOX2A PITX3 PKNOX1 PKNOX2 PLAG1 POU1F1 POU2F1 POU2F2 POU3F1 POU3F2 POU3F3 POU3F4 POU4F1 POU4F2 POU4F3 POU5F1 POU5F1B POU6F1 POU6F2 PPARG PRDM1 PROP1 PROX1 PRRX1 RARA RAX RAX2 RBPJ REL RELA RELB REST RFX2 RFX3 RFX4 RFX5 RHOXF1 RORA RORB RORC RREB1 RUNX2 RUNX3 RXRB RXRG SCRT1 SCRT2 SHOX SIX1 SIX2 SMAD3 SNAI2 SOX10 SOX13 SOX15 SOX21 SOX4 SOX8 SOX9 SP1 SP2 SP3 SP4 SP8 SPDEF SPI1 SPIB SPIC SREBF1 SREBF2 SRF SRY STAT1 STAT3 TBR1 TBX1 TBX15 TBX19 TBX2 TBX20 TBX21 TBX4 TBX5 TBXT TCF3 TCF4 TCF7L1 TCF7L2 TEAD1 TEAD2 TEAD3 TEAD4 TEF TFAP2A TFAP2B TFAP2C TFAP4 TFCP2 TFDP1 TFE3 TFEB TFEC TGIF1 TGIF2 THAP1 TP53 TP63 TP73 TWIST1 UNCX USF1 USF2 VAX1 VAX2 VDR VENTX VSX1 VSX2 XBP1 YY1 YY2 ZBED1 ZBTB18 ZBTB33 ZBTB7A ZBTB7B ZBTB7C ZEB1 ZIC1 ZIC3 ZIC4 ZNF143 ZNF24 ZNF263 ZNF282 ZNF354C ZNF384 ZNF410 ZNF740 ZSCAN4

Column: mmc15.docx-0-Gene
Caption: Multimedia component 15
Genes (9): GAPDH GPHA2 KRT12 KRT14 KRT15 KRT3 MUC1 MUC4 TP63
